Paper: PMC7064135
Source: Rummagene, which extracts columns of genes from supplementary tables. Genes are given as human symbols even where the study used another organism, and not in the table's order.

Column: jitc-2019-000337.nxml--Factor
Caption: that have been mechanistically linked to the initiation of adaptive immunity in preclinical models (**table 1**)  Major immunostimulatory DAMPs and cytokines mechanistically linked to ICD in cancerFPR1P2RX7P2RY2LRP1CCR2CXCR2CXCR3MDA5RIG-ITLR3AIM2CGASZBP1LRP1 (?)TLR9CLEC9AAGERTLR2TLR4AGERIFNARs
Genes (10): ANXA1, ATP8A2, CALR, CCL2, CXCL1, CXCL10, HMGB1, HSPA1A, PDIA3, TFAM

Column: jitc-2019-000337.nxml--Main_receptor_s
Genes (11): AGER, AIM2, CCR2, CLEC9A, CXCR2, CXCR3, FPR1, IFIH1, LRP1, P2RX7, TLR9
